Source: Rummagene, which extracts columns of genes from supplementary tables. Genes are given as human symbols even where the study used another organism, and not in the table's order.

Genes (10): FOXRED1, GPX4, NDUFA9, NDUFB9, NDUFS2, NDUFS3, NDUFV2, SLC3A2, TRIM15, YY2
Column: ADVS-13-e17330-s004.docx-1-Antibody

Genes (5): FOXRED1, GPX4, SLC3A2, TRIM15, YY2
Column: ADVS-13-e17330-s004.docx-2-Gene

Paper: PMC12822407
